Paper: PMC13768998
Source: Rummagene, which extracts columns of genes from supplementary tables. Genes are given as human symbols even where the study used another organism, and not in the table's order.

Column: v1.xml-Table_2-Gene_symbol
Genes (41): B2M, CD247, CD3D, CD3E, CD52, CD53, CXCL1, CXCL10, CXCL8, FCGR3A, IDO1, IL15, IL1A, IL1B, IL2RA, IRAK4, IRF2, ISG15, ITGAL, ITGAM, ITGAV, ITGB1, ITGB2, ITGB6, LCK, LYN, LYZ, MRC1, MX1, MX2, MYD88, NFKBIA, PSMB8, RHOH, SERPINB1, STAT1, TAPBP, TLR2, TLR4, TLR6, TNF

Column: JAPR-2026-3094932-s001.docx-0-Gene_symbol
Genes (211): ABCB1, ABCG2, ABHD5, ACACA, ACTB, AKIRIN2, ALDH1A1, ANXA2, AQP1, ARAF, ARF1, ARF6, ARFIP2, ARL1, ARL2BP, ARL4A, ARL4C, ARL5A, ATF4, ATP1A1, ATP1B1, ATP5PD, ATP6V0C, B2M, B4GALT7, BCO1, BHLHE40, BLOC1S4, BMAL1, BMPR2, BTG2, BTG3, CAPN2, CAST, CCND3, CD247, CD3D, CD3E, CD52, CD53, CDK5, CDKN1A, CIB1, CLDN4, CLDN7, CRY2, CTSB, CXCL10, CXCL8, CYB5A, DEGS1, DGAT1, DYNLT3, EDN1, EGR1, EIF5A, EPCAM, ERP29, FBXL3, FCGR3A, FH, FNTA, FOXO3, FURIN, GDI2, GGCX, GSN, GSTA1, H2AZ1, HAMP, HSD11B1, HSD11B2, HSD17B2, HTT, IDH1, IDO1, IGFBP7, IL15, IL1A, IL1B, IL2RA, ILK, IRAK4, IRF2, IRF6, ITGAL, ITGAM, ITGAV, ITGB1, ITGB2, ITGB6, ITLN2, ITM2B, ITM2C, KLF4, KLK1, LAMC2, LATS1, LCK, LIPA, LIPE, LYN, LYZ, MAPK13, MAPK14, MAPKAP1, MET, MMP13, MRC1, MT-ATP6, MT-ATP8, MT-CO1, MT-CO2, MT-CO3, MT-CYB, MT-ND1, MT-ND2, MT-ND3, MT-ND4, MT-ND4L, MT-ND5, MT-ND6, MTOR, MX1, MX2, MYC, MYD88, NCK1, NDUFB6, NFKBIA, NR3C1, NR5A2, PDIA3, PDXK, PGD, PHKG2, PIM1, PON2, PPARG, PRKAR1A, PSMB8, PTGS2, PYGB, PYGL, RAB1A, RAB21, RAB28, RAB4A, RAB5A, RABL2B, RAC1, RACK1, RHEB, RHOA, RHOB, RHOF, RHOH, RPA1, RSU1, SDR16C5, SERPINA1, SERPINB1, SERPINE1, SFXN1, SKP1, SLC17A5, SLC25A11, SLC25A15, SLC25A33, SLC25A38, SLC26A2, SLC2A3, SLC30A7, SLC39A7, SLC5A1, SLC66A2, SLCO2A1, SMAD4, SMPD1, SNRPA1, SQLE, SRI, SRSF3, SS18L2, ST3GAL4, STAR, STAT1, TAPBP, TES, THRB, TIMP1, TIMP2, TIMP3, TLR2, TLR4, TLR6, TMEM154, TNF, TPM1, TRA2A, TRPM7, TSPO, TUBA4A, TXN, UBB, UCP2, VEGFA, YWHAZ, ZDHHC7, ZFAND5, ZFP36

Column: JAPR-2026-3094932-s001.docx-1-Library
Genes (9): RPS19, RPS20, RPS21, RPS23, RPS24, RPS25, RPS26, RPS27, RPS28
